Paper: PMC5447002
Source: Rummagene, which extracts columns of genes from supplementary tables. Genes are given as human symbols even where the study used another organism, and not in the table's order.

Column: Table_1.docx-0-Antigen
Caption: Click here for additional data file
Genes (10): PTPRC, CD34, NCR3, NCAM1, B3GAT1, CD19, KLRC1, CD33, KLRC2, ANPEP
